Gene lists read by software from the paper's tables and supplementary files (Rummagene). Names were converted to human gene symbols, whatever the organism studied; row order is not kept.

Genes (1478): A2M, A4GALT, AADAC, AARD, ABCA1, ABCA7, ABCC3, ABCD1, ABCG1, ABHD3, ABI3, ABLIM3, ACAP1, ACHE, ACKR1, ACKR2, ACOT1, ACOT4, ACP2, ACP3, ACP5, ACSL1, ACSL4, ACSL5, ACTBL2, ACVRL1, ACY3, ADA2, ADAM19, ADAM28, ADAM8, ADAMDEC1, ADAP2, ADCY4, ADCYAP1, ADGRE1, ADGRE2, ADGRF1, ADGRF4, ADGRG3, ADGRG5, ADGRG6, ADORA3, ADRA2C, ADRB1, ADRB2, ADTRP, AHR, AIF1, AIM2, AKIP1, AKNA, AKR1A1, AKR1B10, ALCAM, ALDH2, ALDH3B2, ALDOA, ALOX15B, ALOX5, ALOX5AP, AMH, AMPD3, AMY1B, ANKH, ANKRD2, ANKRD22, ANKRD44, ANOS1, ANPEP, ANXA1, ANXA2R, AOAH, AP1B1, APBB1IP, APOBEC3A, APOBEC3C, APOBEC3G, APOBEC3H, APOBR, APOC1, APOE, APOL1, APOL2, APOL3, APOL4, APOL6, AQP3, AQP9, AREG, ARHGAP15, ARHGAP18, ARHGAP20, ARHGAP22, ARHGAP25, ARHGAP30, ARHGAP31, ARHGAP4, ARHGAP45, ARHGAP9, ARHGDIB, ARHGEF6, ARID5A, ARL11, ARL6IP5, ARPC1B, ARRB1, ARRB2, ARRDC2, ARSA, ASB2, ASL, ASPHD1, ASPHD2, ASS1, ATG7, ATL3, ATP10B, ATP10D, ATP1A3, ATP2A3, ATP6V1B2, ATP8B3, AXL, B2M, B3GALT4, B3GNT3, BAK1, BANK1, BATF, BATF3, BBC3, BBOX1, BCL11B, BCL2A1, BCL3, BID, BIK, BIN2, BIRC3, BLNK, BLVRA, BLVRB, BMAL1, BMP2K, BORCS6, BST1, BTC, BTG1, BTK, BTN3A1, BTN3A2, BTN3A3, C10orf143, C11orf86, C16orf54, C19orf38, C1QA, C1QB, C1QC, C1R, C1S, C1orf116, C1orf162, C1orf54, C2, C2CD4B, C2orf66, C3, C3AR1, C4A, C4B, C5AR1, CA12, CA2, CACNA2D4, CADM3, CALCOCO2, CALHM2, CALHM3, CALHM6, CALML5, CALN1, CAMP, CAPG, CARD11, CARD16, CARD19, CARD6, CARD9, CASP1, CASP10, CASP4, CASS4, CATSPERB, CBFA2T3, CBR1, CBR3, CBX7, CCDC69, CCDC71L, CCDC88B, CCL13, CCL17, CCL18, CCL2, CCL20, CCL22, CCL24, CCL3, CCL3L3, CCL4, CCL4L2, CCL5, CCL7, CCL8, CCND3, CCR1, CCR2, CCR4, CCR5, CCR7, CCR8, CCRL2, CD101, CD14, CD163, CD163L1, CD180, CD1A, CD1C, CD1D, CD1E, CD200R1, CD207, CD209, CD274, CD28, CD300A, CD300C, CD300E, CD300LB, CD300LF, CD302, CD33, CD37, CD38, CD4, CD40, CD44, CD47, CD48, CD5, CD52, CD53, CD55, CD58, CD59, CD6, CD69, CD70, CD72, CD74, CD80, CD82, CD83, CD84, CD86, CD9, CDCP1, CDKN2B, CDKN2C, CDR2L, CEACAM1, CEACAM21, CEACAM6, CEBPA, CEBPB, CEBPD, CELF2, CETP, CFB, CFD, CFI, CH25H, CHI3L1, CHI3L2, CHIT1, CHODL, CHRNB4, CHST11, CIITA, CIMAP1B, CISD3, CISH, CLC, CLDN10, CLDN23, CLEC10A, CLEC12A, CLEC2B, CLEC2D, CLEC4E, CLEC5A, CLEC7A, CLIC1, CLIC2, CLPSL1, CMKLR1, CNGB1, COMT, COQ2, CORO1A, CORO1C, CORO7, COTL1, COXFA4L3, CP, CPB1, CPED1, CPM, CPNE2, CPNE5, CPNE7, CPNE8, CPPED1, CPVL, CR1, CRABP1, CRAT, CRELD2, CRISP3, CRTAM, CRYBB1, CRYBB3, CRYBG1, CRYL1, CSF1, CSF1R, CSF2RB, CSF3R, CST6, CST7, CSTA, CSTB, CTBS, CTSA, CTSB, CTSC, CTSD, CTSE, CTSH, CTSL, CTSO, CTSS, CTSZ, CX3CL1, CX3CR1, CXCL1, CXCL10, CXCL11, CXCL16, CXCL17, CXCL2, CXCL3, CXCL5, CXCL6, CXCL8, CXCR2, CYB5R1, CYB5R4, CYBA, CYBB, CYBRD1, CYLD, CYP21A2, CYP24A1, CYP4A11, CYP4A22, CYP4B1, CYP4F11, CYP4X1, CYP4Z1, CYRIA, CYSLTR1, CYTH4, CYTIP, DAB2, DAPP1, DBI, DCSTAMP, DDIT4, DDO, DEF6, DEFB4A, DENND2D, DENND3, DEPP1, DEXI, DHCR24, DHRS3, DHRS9, DIO3, DIPK1A, DMBX1, DNAJC1, DNAJC15, DOCK10, DOCK11, DOCK2, DOCK4, DOCK8, DOK2, DOK3, DOK5, DPEP2, DPEP3, DPP7, DPYD, DRAM1, DRAM2, DSE, DUSP10, DUSP22, DUSP3, DYNLT3, EAF2, EBI3, EDNRB, EFHD2, EFNA1, EGLN3, EHBP1L1, EIF4E3, EIF4EBP3, ELF3, ELL2, ELMO1, ELOVL1, EMB, EMILIN2, EMP3, ENPP2, ENTPD1, EPAS1, EPB41L3, EPSTI1, ERAP2, ERFL, ETHE1, ETS1, EVA1C, EVI2A, EVI2B, EXOC3L4, F13A1, F8A1, FAM177B, FAM20A, FAM241A, FAM3D, FAM78A, FAR2, FAS, FBP1, FBXO32, FBXO6, FCER1A, FCER1G, FCGBP, FCGR1A, FCGR2A, FCGR2B, FCGR3A, FCGR3B, FCMR, FCN1, FCRL6, FCRLB, FDCSP, FERMT3, FFAR4, FGD2, FGD3, FGD5, FGFBP1, FGL2, FGR, FHL2, FKBP5, FLI1, FLVCR2, FMNL1, FMO2, FMO3, FOLR2, FOXA1, FOXB1, FOXI1, FOXP3, FOXQ1, FPR1, FPR3, FTH1, FTL, FUCA1, FUT2, FXYD5, FYB1, G0S2, GAB3, GABBR2, GABRE, GABRP, GAL3ST4, GALK1, GAPT, GAS2L1, GAS6, GAST, GATA3, GATA6, GBGT1, GBP1, GBP2, GBP3, GBP4, GBP5, GCH1, GDPD3, GFOD1, GGT5, GIMAP1, GIMAP2, GIMAP4, GIMAP6, GIMAP7, GIMAP8, GJA3, GJA5, GJB1, GJB3, GK, GLIPR1, GLIPR2, GLOD5, GLRX, GLUL, GLYATL2, GM2A, GMDS, GMFG, GNA15, GNB4, GNG2, GNG7, GNG8, GNGT2, GPAT3, GPBAR1, GPNMB, GPR132, GPR137B, GPR141, GPR155, GPR15LG, GPR183, GPR34, GPR65, GPR82, GPR84, GPRIN3, GPSM3, GPX1, GPX3, GRAMD2B, GRIK3, GRN, GSDMA, GSDMC, GUCY1B1, GYG1, GYPC, H2AJ, HACD4, HAMP, HAPLN3, HAVCR2, HBEGF, HCK, HCLS1, HCN2, HCST, HERPUD1, HEXA, HEXB, HFE, HHEX, HIVEP3, HK3, HLA-A, HLA-B, HLA-C, HLA-DMA, HLA-DMB, HLA-DOA, HLA-DOB, HLA-DPA1, HLA-DPB1, HLA-DQA1, HLA-DQA2, HLA-DQB1, HLA-DQB2, HLA-DRA, HLA-DRB1, HLA-DRB5, HLA-E, HLA-F, HLA-G, HMCN2, HMOX1, HNMT, HOXD1, HOXD3, HOXD4, HOXD8, HOXD9, HP, HPGDS, HPSE, HRCT1, HRH2, HS3ST1, HS3ST2, HSD17B14, HSD3B7, HSPA1A, HSPA6, HTATIP2, HTR2B, HTR3A, HTR3B, HVCN1, IBSP, ICAM1, ICAM2, IDO1, IDS, IER3, IER5, IFFO1, IFNGR1, IFNGR2, IGFLR1, IGSF21, IGSF6, IKBKE, IKZF1, IL10, IL10RA, IL12A, IL12RB1, IL12RB2, IL13RA1, IL15, IL15RA, IL16, IL17C, IL17RA, IL18, IL18BP, IL1A, IL1B, IL1R2, IL1RN, IL20RA, IL21R, IL2RA, IL2RB, IL32, IL33, IL34, IL4I1, IL4R, IL6R, IL7, IL7R, INPP4B, INPP5D, IRAG2, IRAK2, IRAK3, IRF1, IRF2, IRF5, IRF8, IRX3, IRX5, ITGA4, ITGAL, ITGAM, ITGAV, ITGAX, ITGB2, ITGB6, ITGB7, ITM2A, JAK2, JAK3, JAML, JAZF1, JOSD2, KAT2B, KCNA3, KCNAB2, KCNB2, KCND2, KCNJ10, KCNJ2, KCNK13, KCNK15, KCNK6, KCNMB1, KCNN4, KCNS3, KCTD12, KIAA0513, KIAA0930, KLF9, KLHDC7B, KLHL38, KLHL5, KLHL6, KLK10, KLK11, KLK13, KLK14, KLK7, KLK8, KRT14, KRT15, KRT16, KRT19, KRT23, KRT6B, KRT7, KRT81, KYNU, LACC1, LACTB, LAG3, LAIR1, LAP3, LAPTM5, LAT2, LCN2, LCP1, LCP2, LDLRAD4, LENG9, LEPROT, LGALS12, LGALS14, LGALS2, LGALS3, LGALS9, LGMN, LHFPL2, LILRA2, LILRA5, LILRA6, LILRB1, LILRB2, LILRB3, LILRB4, LILRB5, LIMD2, LIPA, LIPC, LIPH, LITAF, LMNA, LMO2, LOXL4, LPAR5, LPAR6, LPCAT2, LPL, LPXN, LRG1, LRMDA, LRRC25, LRRC55, LRRC8C, LRRK2, LSP1, LST1, LTA, LTB, LTC4S, LTF, LY6K, LY75, LY86, LY96, LYL1, LYN, LYPD2, LYPD5, LYPLAL1, LYSMD2, LYZ, MAF, MAFB, MAFF, MAGEA8, MALL, MAN1A1, MAN2A1, MAP3K5, MARCHF1, MARCHF2, MARCHF3, MARCKS, MARCO, MATK, MB, MCOLN2, MCTP1, MCUB, MDFIC, ME1, ME2, MEF2C, MEGF11, MFNG, MFSD1, MFSD12, MGAT4A, MGLL, MICA, MICAL1, MICALL2, MICB, MILR1, MITF, MKNK1, MLKL, MMEL1, MMP12, MMP25, MMP7, MMP9, MNDA, MOB3C, MOCOS, MPEG1, MPP1, MR1, MRC1, MS4A14, MS4A4A, MS4A6A, MS4A7, MSN, MSR1, MSRA, MST1R, MTFP1, MUC1, MUC3A, MVP, MYD88, MYDGF, MYEOV, MYO1F, MYO1G, MYO5A, MYO7A, NAAA, NABP1, NAGA, NAGK, NAMPT, NCEH1, NCF1, NCF2, NCF4, NCK1, NCKAP1L, NCOA7, NDRG1, NFAM1, NFATC1, NFKB1, NFKBIA, NFKBIE, NFKBIZ, NIBAN1, NINJ1, NINJ2, NIPA1, NIPAL2, NKX3-1, NLRC3, NLRC4, NLRC5, NLRP1, NLRP3, NME8, NMRK1, NNMT, NOD2, NPC2, NPL, NPR1, NR1H3, NR3C1, NRG2, NRP1, NRROS, NTAN1, NTN4, NUDT18, NUPR1, OBP2A, OGFRL1, OLFM1, OLR1, OPTN, ORM1, ORM2, OSCAR, OSGIN1, OSM, OSMR, OSTF1, OSTM1, OTULINL, P2RX7, P2RY12, P2RY13, P2RY6, PADI2, PAEP, PAG1, PAMR1, PARM1, PARP15, PARP3, PARP8, PARVB, PARVG, PAX9, PBX3, PCED1B, PCK1, PCK2, PCSK1, PDCD1LG2, PDE1A, PDE1B, PDE4B, PDE6G, PDP1, PDZK1IP1, PEA15, PECAM1, PF4V1, PGLYRP4, PHF11, PHLDA2, PHYHIPL, PI3, PIEZO1, PIGR, PIK3AP1, PIK3CD, PIK3CG, PIK3IP1, PIK3R5, PIK3R6, PILRA, PIM2, PIP, PIP4K2A, PIP4P2, PITX1, PKIB, PLA2G15, PLA2G4C, PLA2G7, PLAAT4, PLAC8, PLAUR, PLB1, PLCB2, PLCL2, PLD4, PLEK, PLEK2, PLEKHF1, PLEKHO1, PLEKHO2, PLEKHS1, PLIN4, PLK3, PLXDC2, PLXNC1, PMAIP1, PMM1, POLD4, POU2F2, POU2F3, PPARG, PPM1M, PPM1N, PPP1R16B, PPP1R18, PPP2R3C, PPP3CC, PRAM1, PRDM1, PRKCB, PRKCH, PROK2, PROSER2, PRSS16, PRSS36, PRXL2C, PSAP, PSMA6, PSMB10, PSMB8, PSMB9, PSME1, PSME2, PSORS1C1, PSTPIP1, PSTPIP2, PTAFR, PTGDS, PTGER2, PTGER4, PTK2B, PTK6, PTPN13, PTPN22, PTPN6, PTPN7, PTPRC, PTPRE, PTPRR, PYCARD, QPCT, RAB20, RAB27A, RAB27B, RAB32, RAB33A, RAB3IL1, RAB42, RAB5C, RAB7B, RAB8B, RAC2, RAMP1, RAP1A, RAP2B, RAP2C, RARB, RARRES1, RASAL3, RASGEF1A, RASGEF1B, RASGRP1, RASGRP2, RASGRP3, RASGRP4, RASL10A, RASL11A, RASSF2, RASSF4, RASSF5, RCSD1, REEP5, RELB, RENBP, RERG, RETN, RFTN1, RGS1, RGS18, RGS19, RGS2, RHBDF2, RHBDL2, RHEX, RHOG, RHOH, RILP, RIN1, RIN3, RIPK2, RIPK3, RIPOR2, RNASE1, RNASE2, RNASE6, RNF125, RNF130, RNF166, RNF19B, RNF213, ROS1, RP2, RPS27L, RPS6KA1, RRAD, RRAS, RRP7A, RSU1, RTN1, RTN2, RUNX3, S100A1, S100A11, S100A12, S100A16, S100A4, S100A5, S100A6, S100A7, S100A8, S100A9, S100B, S100P, S1PR4, SAA1, SAA2, SAMHD1, SAMSN1, SAR1B, SASH3, SAT1, SBNO2, SCARF1, SCIMP, SCIN, SCN1B, SCNN1B, SCO2, SCPEP1, SDCBP, SDCBP2, SDR16C5, SDS, SEC11C, SEC14L2, SECTM1, SELENOM, SELL, SELP, SELPLG, SEMA4A, SERINC2, SERPINA1, SERPINB1, SERPINB8, SERPINB9, SERPINF2, SERPING1, SFMBT2, SFN, SFTPB, SGK1, SGMS1, SGMS2, SGPP1, SH2B3, SH3BGRL3, SH3BP1, SH3TC1, SIDT1, SIGLEC1, SIGLEC10, SIGLEC12, SIGLEC14, SIGLEC7, SIGLEC8, SIGLEC9, SIL1, SIPA1, SIRPA, SIRPB1, SIRPB2, SKAP2, SLA, SLAMF8, SLAMF9, SLC11A1, SLC13A2, SLC15A3, SLC16A3, SLC16A6, SLC19A3, SLC1A3, SLC22A31, SLC24A3, SLC25A43, SLC25A45, SLC26A9, SLC28A1, SLC28A3, SLC2A5, SLC2A6, SLC2A9, SLC34A2, SLC37A2, SLC38A5, SLC39A8, SLC40A1, SLC41A2, SLC43A3, SLC46A3, SLC49A3, SLC5A1, SLC5A5, SLC66A3, SLC67A1, SLC7A7, SLC8A1, SLC9A9, SLCO1B3, SLCO2B1, SLN, SLPI, SLURP1, SLURP2, SMAP2, SMARCD3, SMCO4, SMIM29, SMPDL3A, SNAI3, SNCG, SNX10, SNX20, SNX31, SNX7, SNX8, SOAT1, SOCS1, SOD2, SOWAHD, SOX18, SP140, SPATC1, SPECC1, SPESP1, SPI1, SPMIP8, SPN, SPNS3, SPON1, SPP1, SPPL2A, SPR, SPSB1, SQOR, SQSTM1, SRD5A3, SREBF1, SRGN, ST3GAL1, ST8SIA4, ST8SIA5, ST8SIA6, STAB1, STAC2, STAC3, STAMBPL1, STARD8, STAT5A, STEAP1, STEAP2, STEAP4, STING1, STK10, STK17B, STOM, STX11, STX12, STX1B, STXBP6, SUCNR1, SULT2B1, SUSD1, SUSD2, SUSD3, SUSD6, SYNE1, SYNE3, SYNGR2, SYNGR3, TACC1, TACR1, TACSTD2, TAGAP, TAGLN2, TANGO2, TAOK3, TAP1, TAP2, TAPBP, TAPBPL, TASL, TBC1D10A, TBC1D10C, TBX18, TBXAS1, TCAF2, TCIM, TCIRG1, TCN1, TCN2, TENT5A, TFAP2A, TFAP2C, TFEB, TFEC, TFPI2, TGFB1, TGFBI, TGFBR2, TGM1, THBD, THEMIS2, TICAM1, TIMD4, TIMP1, TIMP4, TINAGL1, TIPE2, TIPE3, TLR1, TLR2, TLR3, TLR4, TLR5, TLR6, TLR7, TLR8, TM4SF1, TM6SF1, TMBIM1, TMC5, TMC8, TMEM106A, TMEM121B, TMEM132C, TMEM140, TMEM144, TMEM150B, TMEM156, TMEM165, TMEM171, TMEM176A, TMEM176B, TMEM200C, TMEM229B, TMEM255B, TMEM273, TMEM37, TMEM50A, TMEM51, TMEM52B, TMEM54, TMEM59, TMEM71, TMEM86A, TMEM9B, TMIGD3, TMOD2, TMPRSS4, TMSB4X, TNF, TNFAIP2, TNFAIP3, TNFAIP8, TNFRSF10C, TNFRSF11A, TNFRSF11B, TNFRSF14, TNFRSF18, TNFRSF1A, TNFRSF1B, TNFRSF4, TNFRSF8, TNFRSF9, TNFSF10, TNFSF12, TNFSF13B, TNFSF14, TNFSF8, TNFSF9, TNIP3, TNNI2, TOM1, TOP6BL, TPK1, TPP1, TPSD1, TPST2, TRADD, TRAF1, TRAF3IP3, TRANK1, TREM1, TREM2, TREML1, TRIM22, TRIM31, TRIM47, TRIM61, TRPM2, TRPS1, TRPV2, TSPAN12, TSPAN15, TSPAN33, TSPAN4, TSPO, TTC9, TTPA, TUBA4A, TWF2, TYMP, TYROBP, UBA7, UBB, ULBP2, UNC13D, UNC5A, UNC93B1, UPP1, UTS2, VAMP5, VASH1, VAV1, VAV3, VDR, VENTX, VGLL1, VMO1, VMP1, VNN1, VNN2, VPREB3, VSIG4, VSIR, VSTM1, VTCN1, VWA5A, WARS1, WAS, WDFY4, WIPF1, XAGE2, XBP1, YWHAH, ZBTB16, ZC3H12A, ZEB2, ZFP57, ZMYND15, ZNF385A, ZNRF2
Column: 13062_2025_598_MOESM2_ESM.xlsx-Table_S9-clst_4

Genes (134): ABRACL, ACAT2, AHI1, AIG1, AK9, AKAP7, AKIRIN2, AMD1, ARID1B, ASCC3, ASF1A, ATG5, BCLAF1, C6orf120, CASP8AP2, CCDC28A, CCNC, CD164, CD24, CDC40, CEP43, CEP57L1, COQ3, DCPH1, DYNLT1, ECHDC1, ERMARD, EZR, FBXL4, FBXO30, FIG4, FUCA2, GINM1, GOPC, GTF2H5, GTF3C6, HACE1, HBS1L, HDAC2, HDDC2, HEBP2, HINT3, HMGN3, HSF2, IRAK1BP1, KATNA1, KPNA5, LATS1, LTV1, LYRM2, MANEA, MAP3K7, MAP7, MCM9, MED23, MMS22L, MPC1, MRAP2, MRPL18, MTHFD1L, MTRES1, MTRF1L, NDUFAF4, NT5DC1, NUP43, NUS1, ORC3, PCMT1, PDCD2, PDSS2, PERP, PEX3, PEX7, PGM3, PHF10, PHIP, PM20D2, PNRC1, PPIL4, PREP, PSMB1, QRSL1, RARS2, REPS1, RMND1, RNF146, RNF217, RNGTT, RPF2, RSPH3, RTN4IP1, RWDD1, RWDD2A, SCAF8, SEC63, SENP6, SERAC1, SERINC1, SESN1, SF3B5, SFT2D1, SLC18B1, SLC35A1, SMIM8, SMPD2, SNX14, SNX3, SNX9, SRSF12, STK31, STX7, STXBP5, SYNCRIP, TAB2, TBC1D32, TBP, TBPL1, TCP1, TFB1M, TMEM181, TMEM242, TPD52L1, TRMT11, TSPYL1, TUBE1, TULP4, UBE2J1, UBE3D, UFL1, USP45, VTA1, WTAP, ZNF292, ZUP1
Column: 13062_2025_598_MOESM2_ESM.xlsx-Table_S9-clst_5

Genes (170): AARS2, ABCF1, ABHD16A, ABT1, ACOT13, AGPAT1, ANKS1A, APOM, ATAT1, ATF6B, ATP6V1G2, BAG6, BLOC1S5, BLTP3A, BPHL, BRD2, BRPF3, BYSL, C6orf136, C6orf47, C6orf62, C6orf89, CCDC167, CCHCR1, CDC5L, CDKAL1, CDYL, CMTR1, CNPY3, CSNK2B, CUL7, CUL9, CUTA, DAXX, DDAH2, DDR1, DEK, DHX16, DNPH1, DTNBP1, DXO, ECI2, EEF1E1, EHMT2, FAM8A1, FANCE, FARS2, FBXO9, FKBPL, FLOT1, FRS3, GLO1, GNL1, GNMT, GPANK1, GTPBP2, HMGA1, HMGN4, HSD17B8, HSP90AB1, HSPA1B, ILRUN, KLC4, KLHDC3, LEMD2, LSM2, LY6G5C, LYRM4, MAD2L1BP, MAPK13, MAPK14, MCUR1, MEA1, MED20, MRPL14, MRPL2, MRPS10, MRPS18A, MRPS18B, MRS2, MTCH1, NELFE, NEU1, NFKBIL1, NFYA, NHLRC1, NOL7, NQO2, NUDT3, NUP153, NUPR2, OARD1, PAK1IP1, PBX2, PEX39, PEX6, PFDN6, PGBD1, PHF1, POLR1C, POLR1H, PPIL1, PPP1R11, PPP2R5D, PPT2, PRR3, PRRC2A, PSMG4, RGL2, RING1, RIOK1, RNF5, RNF8, RPL7L1, RPP40, RRP36, RXRB, SAYSD1, SCAND3, SIRT5, SKIC2, SLC29A1, SLC35B2, SLC39A7, SMIM13, SNRPC, SRPK1, SSR1, STK38, SUPT3H, TAF11, TAF8, TBC1D22B, TBC1D7, TBCC, TDP2, TEAD3, TJAP1, TMEM14A, TMEM14B, TMEM14C, TRIM27, TRIM39, TSACC, TUBB, UBR2, UQCC2, VARS1, VPS52, WDR46, WHR1, WRNIP1, XPO5, YIPF3, ZBTB22, ZBTB9, ZKSCAN3, ZKSCAN4, ZKSCAN8, ZNF165, ZNF184, ZNF311, ZNF318, ZNF32, ZNF322, ZNF76, ZSCAN12, ZSCAN16, ZSCAN26, ZSCAN9
Column: 13062_2025_598_MOESM2_ESM.xlsx-Table_S9-clst_6

Genes (142): ACAP3, AGTRAP, AKR7A2, ALDH4A1, ARHGEF16, ARID1A, ATAD3A, ATAD3B, ATP5IF1, AURKAIP1, B3GALT6, C1orf159, C1orf174, CAMTA1, CAPZB, CASP9, CDC42, CDK11B, CENPS, CEP104, CEP85, CLCN6, CPLANE2, CPTP, CTNNBIP1, DDI2, DDOST, DFFA, DFFB, DHDDS, DNAJC11, DNAJC16, DNAJC8, DVL1, EIF4G3, ELOA, EMC1, ENO1, EXOSC10, EYA3, FAAP20, FAM131C, FAM76A, FBXO42, FBXO44, FNDC10, FOXD1, GALE, GNB1, GPATCH3, GPN2, GPR157, HMGCL, HP1BP3, ICMT, INTS11, KAZN, KDM1A, KIAA2013, KIF1B, KLHL21, LRRC47, LYPLA2, LZIC, MECR, MED18, MFN2, MIB2, MICOS10, MIIP, MORN1, MRPL20, MRTO4, MTFR1L, MTHFR, MTOR, MUL1, NADK, NECAP2, NIPAL3, NMNAT1, NOC2L, NOL9, NUDC, PAFAH2, PANK4, PARK7, PDIK1L, PEX10, PEX14, PGD, PHACTR4, PHF13, PIGV, PITHD1, PLEKHM2, PNRC2, PPP1R8, PRDM2, PRKCZ, PRXL2B, PUSL1, RAP1GAP, RCAN3, RCC2, RER1, RHCE, RPA2, RPL22, SDF4, SDHB, SLC25A33, SLC66A1, SMIM1, SMPDL3B, SRM, SRRM1, SRSF4, SSU72, STPG1, SYF2, SZRD1, TAF12, THAP3, TMCO4, TMEM201, TMEM222, TMEM52, TPRG1L, TRNAU1AP, TTC39A, UBE2J2, UBE4B, UBIAD1, USP48, VAMP3, VWA1, WASF2, WRAP73, XKR8, ZBTB17, ZBTB48
Column: 13062_2025_598_MOESM2_ESM.xlsx-Table_S9-clst_7

Genes (1576): AAK1, ABCA3, ABCB8, ABCC1, ABCC4, ABCF2, ABCG4, ABHD15, ABHD2, ABLIM2, ABR, ACAD8, ACAD9, ACADVL, ACE, ACER2, ACO1, ACO2, ACOT9, ACOX3, ACSS1, ACSS2, ACTN1, ACTR3B, ACTR3C, ADAM15, ADAM9, ADAMTS15, ADAMTS17, ADAR, ADARB1, ADCK2, ADCY3, ADCY6, ADCY7, ADCY9, ADGRB1, ADGRE5, ADGRG1, ADM2, ADNP2, ADORA1, ADPRH, AFAP1L1, AFF1, AFG3L2, AGAP1, AGFG2, AGK, AGPAT3, AGTPBP1, AHCYL2, AHNAK, AHNAK2, AIFM1, AIFM2, AK4, AKAP1, AKAP10, AKAP9, AKR1B15, ALDH3B1, ALG12, ALKBH3, ALKBH4, ALOXE3, AMBRA1, AMER1, AMOTL2, ANKFY1, ANKIB1, ANKRD13D, ANKRD33B, ANKRD54, ANKS6, ANXA11, AP2A2, AP3S2, AP4M1, AP5B1, APBA1, APEX2, APLN, APLP2, APOBEC3F, ARAF, ARAP1, ARCN1, ARFGAP2, ARFGEF3, ARHGAP1, ARHGAP21, ARHGAP27, ARHGAP32, ARHGDIG, ARHGEF10L, ARHGEF12, ARHGEF17, ARHGEF35, ARHGEF37, ARHGEF5, ARID5B, ARMC10, ARMH3, ARSG, ASAP2, ASCC2, ASTN2, ATF4, ATG101, ATG13, ATG2A, ATG9A, ATOSB, ATP11A, ATP11B, ATP12A, ATP1A1, ATP2B2, ATP6V0E2, ATP9A, ATXN10, ATXN7L1, AUTS2, B3GAT3, B3GNT7, B4GALT1, B4GALT2, B4GALT5, BACE1, BACE2, BAG3, BAHD1, BAIAP2L1, BAZ1B, BCAN, BCAS1, BCAS3, BCL2L15, BCL2L2, BCL6, BCL7B, BCL9L, BCOR, BCR, BDNF, BECN1, BET1, BHLHA15, BICD2, BMP3, BMP8B, BOK, BPIFB1, BPIFB3, BRAF, BRCC3, BRD1, BSCL2, C11orf24, C11orf68, C1orf216, C21orf58, C2CD2, C2CD2L, C2CD3, C5, C6orf132, CA4, CA5B, CABIN1, CABP7, CACNA1E, CACNG1, CADPS2, CALR, CAMK1, CAMK2G, CAMKK1, CAMTA2, CAND2, CANT1, CAPN1, CAPN5, CAPZA2, CARD10, CARD14, CARMIL2, CASKIN2, CASP2, CASP7, CBL, CBLB, CBLL1, CBS, CBX6, CC2D1B, CCDC134, CCDC149, CCDC6, CCDC68, CCDC85A, CCDC85C, CCDC86, CCDC87, CCM2, CCNI2, CCS, CD109, CD276, CD99L2, CDC42BPB, CDC42EP4, CDC42SE1, CDH6, CDK20, CDK5, CDK5RAP2, CDKL5, CDPF1, CELF5, CELSR2, CEND1, CEPT1, CERK, CERS2, CGREF1, CHADL, CHAF1A, CHPF2, CHRDL1, CHRDL2, CHRM4, CHRNA3, CHST1, CHST2, CHST7, CITED2, CIZ1, CKMT1B, CLCN2, CLIC5, CLP1, CLPB, CLSTN1, CLU, CLUH, CNDP2, CNNM4, CNOT12, CNOT4, COASY, COBL, COBLL1, COG5, COL23A1, COLGALT1, CORO1B, CPEB4, CPSF4, CPSF7, CPT1A, CPT2, CRB2, CRCP, CREB3L2, CREBL2, CREG1, CRTC3, CRY2, CRYBG3, CSKMT, CSNK1E, CSNK2A3, CSRNP1, CTAGE4, CTC1, CTDSP1, CTDSP2, CTNND2, CTSF, CTTN, CTTNBP2NL, CUEDC1, CUL1, CUX1, CXXC5, CXorf38, CYB561A3, CYB561D1, CYB5R3, CYP2S1, CYP51A1, CYREN, CYTH1, DAB2IP, DAGLA, DAPK2, DAZAP1, DBNL, DCAF11, DCPS, DCUN1D3, DDB1, DDB2, DDX3X, DDX56, DENND11, DENND1A, DENND1C, DENND2B, DENND5A, DENND6B, DEPDC5, DESI1, DGKZ, DHCR7, DHRS7B, DIAPH1, DIP2A, DKC1, DLD, DLG3, DLG5, DLST, DMAP1, DMBT1, DNAJB12, DNAJB2, DNAJB9, DNAJC3, DNM3, DOCK9, DOK1, DOK7, DOP1B, DPF2, DPF3, DPH1, DPP3, DPP9, DRG1, DRG2, DTX2, DTX4, DUS4L, DUS4L-BCAP29, DUSP18, DUSP7, ECE1, EDAR, EDEM1, EEF2, EEF2K, EEFSEC, EEPD1, EFCAB14, EFNB1, EGFR, EGLN1, EHD1, EHD3, EI24, EIF1AD, EIF2S3B, EIF3D, EIF3L, EIF4EBP2, EIF4ENIF1, EIF4G1, EIF4H, ELF1, ELF4, ELK1, EML3, ENDOD1, ENOX2, ENTPD5, ENTPD6, EPB41L1, EPB41L4A, EPHA1, EPHA10, EPHA2, EPHB3, EPHB6, EPHX1, EPN3, EPS8, ERBB3, ERCC6L2, ERGIC1, ERMAP, ERMP1, ERN2, ESPN, ESRRA, ESYT2, ETFDH, ETS2, ETV6, EVC, EWSR1, EXOC4, EXPH5, EXTL3, EYA2, F8, F8A3, FA2H, FAAH, FAAH2, FADD, FADS3, FAM111A, FAM168A, FAM185A, FAM219A, FAM222A, FAM43A, FAM53B, FAM53C, FANCA, FANCC, FASN, FASTK, FASTKD4, FAT2, FBH1, FBLN7, FBXO7, FBXW11, FCHSD2, FCN2, FDPS, FECH, FERMT1, FES, FGD1, FITM2, FJX1, FLII, FLNA, FLNB, FMR1, FNDC11, FOCAD, FOSL2, FOXC1, FOXJ2, FOXRED1, FRAT1, FRK, FRMD3, FRMD4B, FRMD8, FTCD, FURIN, FUT4, FYCO1, FYRD1, FZD4, G6PD, GAA, GAB2, GABARAPL1, GADD45G, GAL3ST2, GALNT11, GALNT12, GALNT14, GALNT18, GALNT2, GALR3, GANAB, GATAD1, GBA1, GBA2, GCC1, GCNT1, GDI1, GDPD5, GDPGP1, GGA1, GGA2, GGACT, GJD3, GLB1L2, GLDC, GLMP, GLTPD2, GMIP, GNA11, GNA12, GNB2, GNE, GNG12, GNS, GOLM1, GORASP2, GPAT4, GPR137, GPR143, GPR146, GPR37L1, GPR39, GPRIN1, GRAMD1A, GRAMD4, GRB10, GRHL1, GRHL2, GRHL3, GRIN2D, GRK2, GRK3, GSAP, GSN, GTF2I, GTF2IRD2B, GTPBP1, GTPBP10, GUCD1, GUSB, GYG2, H1-0, H6PD, HABP4, HBP1, HDAC11, HDHD5, HDLBP, HECTD3, HEXIM1, HIP1, HIPK2, HK1, HLCS, HM13, HMCES, HMGCS1, HMGXB3, HNRNPL, HPCAL1, HPS4, HPS6, HS1BP3, HS6ST1, HSCB, HSPA5, HSPA8, HUNK, HUWE1, HYOU1, IARS1, IDH3A, IGHMBP2, IGSF10, IKBKG, IL17D, IL17RE, IL1RAP, IL36R, ILDR1, IMMP2L, IMPACT, IMPDH1, INAVA, INCA1, INCENP, INF2, ING3, INHBB, INPP1, INPP5A, INPP5K, INPPL1, INTS5, IPO13, IPPK, IQCE, IQGAP1, IQSEC1, IQSEC2, IQSEC3, IRF2BPL, ISG20L2, ITGA3, ITGA9, ITGB4, ITGB5, ITGB8, ITPKB, ITPR3, ITPRIP, ITPRIPL2, JADE2, JAG2, JAK1, JDP2, JOSD1, JPH3, JRK, KANK1, KAT5, KBTBD11, KBTBD4, KCNE3, KCNK1, KCNK5, KCNQ1, KCNT1, KCTD11, KDM2A, KDM4B, KDM5C, KDM6A, KDM7A, KHNYN, KIAA0319L, KIAA1671, KIF13B, KIF1C, KISS1R, KLC2, KLF10, KLF11, KLF13, KLF4, KLF7, KLHDC10, KLHL30, KLK5, KLRG2, KMT2C, KRABD3, KRIT1, KRT13, KRT80, L1CAM, L3MBTL2, LAMA3, LAMB3, LAMC2, LAMP1, LAMP2, LARGE1, LARP1, LARP4B, LAS1L, LDAF1, LDLR, LDLRAP1, LFNG, LHX6, LIMK1, LIMK2, LMF1, LMF2, LMTK2, LNX1, LOC102724023, LPIN2, LRCH1, LRCH4, LRFN3, LRFN4, LRP10, LRP3, LRP5, LRP8, LRRC3, LRRC41, LRRC61, LRRK1, LRWD1, LSS, LTBP3, LTO1, LUC7L2, LUZP1, LYPD3, MACF1, MACO1, MADD, MAFG, MAGED1, MAML1, MAML2, MAN2A2, MAN2B1, MAN2B2, MANBA, MANEAL, MAP2K3, MAP3K11, MAP3K14, MAP3K3, MAP3K6, MAP3K9, MAP4K2, MAP7D1, MAPK8IP2, MAPKAPK2, MARCHF8, MARK2, MAST2, MAST3, MAVS, MBLAC1, MBP, MCAT, MCM2, MCM3AP, MCM5, MDC1, ME3, MECP2, MED14, MED9, MEF2A, MEF2D, MEGF9, MELTF, MEN1, MEPCE, MET, METTL13, METTL2B, MFAP3L, MFHAS1, MFSD6, MFSD6L, MGAT1, MGAT4B, MGAT5, MICAL3, MICALL1, MID1, MID1IP1, MID2, MIDEAS, MIEF1, MIER2, MIMS2, MINK1, MKRN1, MLPH, MMGT1, MMRN2, MOB3A, MOCS1, MOGAT2, MOV10, MPPE1, MPV17L, MPZL3, MRTFA, MSL3, MTA2, MTERF1, MTF1, MTM1, MTMR1, MTUS1, MUC16, MUC20, MUC21, MUC5B, MUS81, MVB12B, MXRA7, MYBBP1A, MYC, MYH9, MYO18A, MYO1C, MYO5B, MYOF, MYORG, NADSYN1, NAGS, NAIF1, NAPEPLD, NAT10, NATD1, NCALD, NCAPD3, NCAPH2, NCDN, NCOA3, NCOA4, NDE1, NDST1, NDUFA5, NDUFV1, NDUFV3, NECTIN1, NECTIN4, NEK6, NET1, NEU3, NEURL1B, NF2, NFASC, NFE2L1, NFIC, NFIL3, NFRKB, NHERF1, NHSL3, NIPA2, NIPSNAP1, NLRX1, NMNAT2, NMNAT3, NOCT, NOD1, NOL6, NOM1, NOMO2, NOMO3, NOP9, NOS3, NOTCH1, NOTCH2, NPAS2, NPC1, NPHP4, NPIPB2, NPTXR, NR1D1, NR4A2, NR6A1, NSD1, NSMAF, NSUN5, NT5M, NTN1, NUB1, NUDCD3, NUP210, NUP50, NXF1, OAF, OAT, OCRL, OGDH, OGDHL, OMP, OPHN1, OR2A7, ORAI2, ORC5, OS9, OSBP, OSBPL5, OTOP1, OTUB1, OTUD1, OVOL1, OXTR, P2RY2, P4HA2, PACS1, PACSIN2, PALMD, PANX1, PANX2, PAQR4, PAQR7, PARP4, PARVA, PATL1, PATZ1, PAXIP1, PC, PCDH1, PCDHGA10, PCDHGA11, PCDHGA9, PCDHGB4, PCDHGB5, PCDHGB6, PCDHGB7, PCNT, PCNX3, PCP4L1, PCSK7, PCYOX1L, PDAP1, PDE4A, PDGFA, PDHA1, PDIA4, PDK2, PDXK, PDXP, PDZD2, PDZD4, PELI3, PER3, PES1, PEX1, PEX11A, PEX16, PFKFB2, PFKFB3, PFKL, PFKP, PGAM1, PGAP4, PGBD5, PGM1, PGM2L1, PHF2, PHKA2, PHLDA3, PICALM, PICK1, PIGO, PIK3C2B, PIK3R3, PIM3, PINK1, PINLYP, PIP5K1C, PIPOX, PISD, PITPNB, PITPNM1, PITPNM3, PITRM1, PJA1, PKP1, PKP3, PLAAT3, PLCB3, PLCD3, PLD2, PLEKHA2, PLEKHA6, PLEKHA7, PLEKHB2, PLEKHM1, PLEKHN1, PLIN3, PLOD1, PLOD3, PLXNB2, PLXNB3, PLXND1, PMM2, PMPCB, PNCK, PNPLA3, PNPLA8, PODXL, POFUT4, POGLUT3, POLA1, POLD2, POLDIP3, POLG, POLR3H, POM121, POM121C, POMGNT1, POMT2, POMZP3, PON2, POP1, POR, PPARA, PPARD, PPARGC1B, PPFIA1, PPFIBP1, PPFIBP2, PPIF, PPM1F, PPM1J, PPME1, PPP1R3G, PPP1R9B, PPP2R1B, PPP2R2B, PPP2R5B, PPP6R2, PRAG1, PRCP, PREX1, PRKAG2, PRKCI, PRKCQ, PRKRIP1, PRKX, PRMT2, PRMT2IP, PRNP, PROB1, PROM2, PRPF19, PRR14L, PRR15L, PRR5, PRR5L, PRRC2B, PRSS12, PRSS22, PRUNE2, PSD4, PSMC2, PTBP1, PTCD1, PTGFRN, PTGS1, PTPN1, PTPN12, PTPN18, PTPRF, PTPRH, PTPRJ, PTPRK, PTPRM, PTPRN2, PTPRS, PTPRU, PTTG1IP, PUS3, PVR, PWWP2B, PWWP3A, PXMP4, PYGB, QRFP, QSOX1, QSOX2, RAB11FIP1, RAB11FIP5, RAB15, RAB17, RAB19, RAB1B, RAB25, RAB3D, RAB43, RAB6B, RABGEF1, RABL2B, RAI1, RAI2, RALB, RALBP1, RALGAPA2, RANGAP1, RARA, RASA3, RASA4B, RASEF, RASIP1, RASSF8, RBBP8NL, RBFOX2, RBM10, RBM14, RBM15B, RBM28, RBM4, RBM48, RCC1L, RCCD1, RCE1, RELA, RELL2, RELN, RELT, REPIN1, REPS2, RETSAT, RFFL, RFX5, RGL1, RGP1, RHBDD2, RHEB, RIMS2, RIMS4, RIN2, RINT1, RIOK3, RIOX2, RIPK1, RIPK4, RMC1, RNASEL, RNF121, RNF135, RNF152, RNF169, RNF185, RNF20, RNF215, RNF223, RNF225, RNF32, RNF39, RNF44, RNPEPL1, ROM1, RPS6KA2, RPS6KA3, RPS6KA4, RPS6KB2, RPUSD4, RRBP1, RRP1, RSBN1L, RSPO1, RTCB, RTL10, RTL6, RTN3, RTN4RL1, RUBCN, SACK1A, SACK1E, SACK1F, SACK1G, SAMD12, SAMM50, SAMTOR, SAP30L, SARDH, SARM1, SARS1, SART1, SBF1, SCAMP5, SCARA3, SCD5, SCML1, SCNN1A, SCRN1, SCYL1, SDC3, SDC4, SEC14L4, SEC16A, SEC23B, SEC24C, SEC61A1, SECISBP2, SEL1L3, SELENON, SELENOO, SEMA3F, SEMA4B, SEMA4D, SEPTIN8, SEPTIN9, SERINC3, SERPINA5, SESN2, SETD7, SF1, SF3A1, SF3B2, SFXN5, SGPP2, SGSH, SGSM2, SH2B2, SH3BP2, SH3RF2, SHB, SHC1, SHMT1, SHROOM1, SHROOM2, SHROOM3, SIAE, SIDT2, SIK2, SIK3, SIMC1, SIPA1L1, SIRAL1, SIRAL2, SLC12A7, SLC12A9, SLC16A13, SLC16A5, SLC1A5, SLC22A5, SLC25A13, SLC25A25, SLC25A35, SLC25A40, SLC25A44, SLC25A48, SLC27A3, SLC27A6, SLC29A3, SLC2A1, SLC35C1, SLC35D4, SLC35E4, SLC35F6, SLC36A1, SLC37A1, SLC37A3, SLC38A12, SLC39A1, SLC39A13, SLC39A14, SLC3A2, SLC41A3, SLC43A2, SLC44A4, SLC46A1, SLC4A11, SLC4A2, SLC52A3, SLC61A1, SLC66A2, SLC6A12, SLC6A14, SLC6A6, SLC6A8, SLC6A9, SLC71A1, SLC7A1, SLC7A4, SLC7A5, SLC9A1, SLC9A2, SLC9A4, SLC9A6, SLC9A7, SLC9A8, SLCO3A1, SLCO4A1, SLX9, SMARCA2, SMARCB1, SMC1A, SMCR8, SMG5, SMIM10L2B, SMIM30, SMPD1, SMPD4, SMURF1, SND1, SNPH, SNX12, SNX19, SNX29, SNX30, SORL1, SORT1, SOWAHB, SOX2, SOX30, SP2, SPAAR, SPATA20, SPATS2L, SPDYE21, SPECC1L, SPIN2B, SPINDOC, SPIRE1, SPNS2, SPTBN2, SREBF2, SRF, SRMS, SRPRA, SRRD, SRRT, SRXN1, SSH3, SSRP1, ST14, ST3GAL4, ST6GAL1, ST6GALNAC2, ST7, STAC, STAG3, STARD13, STAT3, STEAP3, STIM1, STIP1, STK24, STK32C, STK40, STRA8, STRIP1, STS, STT3A, STX3, STX5, SUMF2, SUMO3, SUN2, SUSD4, SVOPL, SWAP70, SYK, SYNC, SYNM, SYNPO, SYPL1, SYT12, SYT2, SYT3, SYT7, SYTL4, SYVN1, SZT2, TAB1, TAF6, TAF6L, TANC2, TBC1D1, TBC1D13, TBC1D14, TBC1D2, TBC1D22A, TBC1D2B, TBC1D8, TBC1D9B, TBCEL, TBL1X, TBL2, TCF20, TCP11L1, TCTN3, TEAD1, TECPR1, TEF, TENT5B, TENT5C, TESK1, TEX10, TFCP2L1, TFIP11, TFR2, TGFBRAP1, THAP5, THOC5, THSD4, THYN1, TIGD2, TIRAP, TJP3, TLE1, TLE3, TLE4, TLN1, TLNRD1, TMC6, TMEM102, TMEM109, TMEM11, TMEM121, TMEM127, TMEM135, TMEM138, TMEM164, TMEM184A, TMEM184B, TMEM185A, TMEM214, TMEM216, TMEM218, TMEM243, TMEM248, TMEM25, TMEM268, TMEM45B, TMEM61, TMEM63B, TMEM63C, TMEM82, TMEM94, TMLHE, TMOD1, TMPRSS13, TMTC1, TMUB1, TMX2, TMX4, TNFRSF21, TNFSF13, TNFSF15, TNIK, TNIP1, TNK1, TNPO3, TNRC18, TNRC6B, TNS1, TNS3, TOB2, TOMM40L, TOP3A, TOR4A, TP53I11, TP53I13, TPBGL, TPCN2, TPRA1, TRABD, TRAF3, TRAPPC10, TRAPPC14, TRIB1, TRIM25, TRIM26, TRIM4, TRIM44, TRIM50, TRIM62, TRIO, TRIOBP, TRIP6, TRMT2B, TRMT44, TRMU, TRPC4AP, TRRAP, TSC22D4, TSPAN14, TSPAN9, TSR2, TSTD2, TTC22, TTC36, TTC38, TTC39C, TTC7A, TTLL1, TTLL11, TTLL12, TTYH3, TUBGCP2, TUBGCP6, TXNDC5, TXNRD3, TYSND1, TYW1, U2AF2, UAP1L1, UBAP2, UBASH3B, UBC, UBE2G2, UBE2H, UBE2R2, UBE3C, UBE4A, UBQLN2, UCP2, UNC13B, UNC45A, UNC5B, URB1, USP22, USP31, USP43, USP54, USP9X, VANGL1, VCL, VCP, VIPR1, VOPP1, VPS11, VPS13D, VPS26B, VPS26C, VPS37C, VPS50, VPS51, VSIG2, WASL, WDR31, WDR4, WDR44, WDR74, WDR81, WDR91, WFS1, WHRN, WNK1, WNT7B, WNT9A, WT1, WWC1, WWC3, XDH, XK, XPNPEP1, XPNPEP3, XRRA1, XYLT2, YBEY, YKT6, YWHAG, YY1AP1, ZBED4, ZBED8L, ZBTB21, ZBTB3, ZBTB44, ZBTB7A, ZBTB7B, ZBTB7C, ZC3H12C, ZC3H7B, ZC3HAV1, ZCCHC2, ZCWPW1, ZDHHC18, ZDHHC23, ZDHHC24, ZDHHC5, ZDHHC9, ZFAT, ZFP36L2, ZFP91, ZFP92, ZFPL1, ZFYVE1, ZFYVE28, ZG16B, ZHX3, ZKSCAN1, ZKSCAN5, ZMAT5, ZNF185, ZNF202, ZNF212, ZNF217, ZNF277, ZNF282, ZNF3, ZNF394, ZNF398, ZNF408, ZNF41, ZNF425, ZNF438, ZNF449, ZNF655, ZNF672, ZNF710, ZNF746, ZNF750, ZNF774, ZNF775, ZNF777, ZNF783, ZNF786, ZNF839, ZNF862, ZSCAN21, ZSCAN25, ZSWIM4, ZYX, ZZEF1
Column: 13062_2025_598_MOESM2_ESM.xlsx-Table_S9-clst_8

Genes (107): AASDHPPT, ACAT1, AIP, ALKBH8, ANAPC15, ANKRD49, ARL2, BAD, BANF1, BIRC2, BKGD, BRMS1, BUD13, C11orf71, CCDC82, CCDC85B, CCDC90B, CDK2AP2, CEP295, CEP57, CFL1, CHORDC1, COA4, CUL5, CWC15, CWF19L2, DCUN1D5, DDX10, DLAT, DNAJC4, DPAGT1, DRAP1, EED, FAM76B, FAM89B, FDX1, FDXACB1, FIBP, GSTP1, HIKESHI, HINFP, HMBS, IFT46, JRKL, KBTBD3, LAMTOR1, MACROD1, MED19, MPZL2, MRE11, MRPL11, MRPL16, MRPL21, MRPL48, MRPL49, MSANTD4, MTMR2, NDUFS8, NKAPD1, NPAT, NUDT22, NUDT8, PAFAH1B2, POLR2G, PPP1CA, PPP1R14B, PRDX5, PTS, RBM7, RDX, REXO2, RHOD, RNASEH2C, RNF26, SC5D, SDHAF2, SDHD, SELENOH, SLC35F2, SLC37A4, SPCS2, SRSF8, STARD10, TAF1D, TIMM10, TIMM8B, TLCD5, TMEM123, TMEM126A, TMEM126B, TMEM134, TMEM179B, TMEM223, TRAPPC4, TRMT112, TRPT1, TTC9C, UBXN1, UQCC3, USP28, VEGFB, YAP1, YIF1A, ZNHIT2, ZNRD2, ZPR1, ZW10
Column: 13062_2025_598_MOESM2_ESM.xlsx-Table_S9-clst_9

Genes (165): ACOX1, ACSF2, ACTG1, AFMID, ALYREF, AMZ2, ANAPC11, ANKRD40, APPBP2, ARHGDIA, ARL16, ARMC7, ASPSCR1, BAIAP2, BPTF, C17orf58, C17orf67, CCDC137, CCDC47, CCDC57, CENPX, CEP131, CEP95, CHMP6, CLTC, COG1, COIL, COX11, CSNK1D, CYB561, CYBC1, DCAF7, DCXR, DDX42, DDX5, DGKE, DHX40, DUS1L, DYNLL2, EIF4A3, ENDOV, ENGASE, EVPL, EXOC7, FAAP100, FBF1, FN3K, FN3KRP, FOXK2, FTSJ3, GDPD1, GGA3, GNA13, GPRC5C, GPS1, GRB2, H3-3B, H3-5, HBQ1, HEATR6, HELZ, HEXD, HGS, HID1, INTS2, JMJD6, JPT1, KAT7, KCTD2, LLGL2, LRRC45, LRRC59, LUC7L3, MCRIP1, MED13, METRNL, METTL23, METTL2A, MFSD11, MIF4GD, MKS1, MMD, MRPL10, MRPL12, MRPL27, MRPL58, MRPS23, MRPS7, MTMR4, MTNAP1, NARF, NAT9, NDUFAF8, NME1, NME2, NOL11, NPLOC4, NT5C, NUP85, OGFOD3, OXLD1, P4HB, PCTP, PCYT2, PGS1, PHB1, PNPO, POLG2, PPM1D, PRKAR1A, PRPSAP1, PSMC5, PSMD12, PTRH2, PYCR1, QTGAL, RAB40B, RAC3, RAD51C, RECQL5, RFNG, RNFT1, RPS6KB1, RPTOR, SAP30BP, SIRT7, SKA2, SLC25A10, SLC25A19, SLC26A11, SLC35B1, SLC38A10, SLC39A11, SMARCD2, SMG8, SMURF2, SNF8, SNX11, SPOP, SRP68, SUMO2, TACO1, TBCD, TEPSIN, TEX2, TLK2, TMEM92, TOB1, TOM1L1, TRIM37, TRIM65, TSEN54, TSPAN10, TUBD1, UBALD2, UBE2O, UBE2Z, UNK, USP32, USP36, UTP18, VCF1, VEZF1, WBP2, WDR45B
Column: 13062_2025_598_MOESM2_ESM.xlsx-Table_S9-clst_10

Paper: PMC11753169 (part 10 of 12)
